Source: Rummagene, which extracts columns of genes from supplementary tables. Genes are given as human symbols even where the study used another organism, and not in the table's order.

Genes (174): TAP1, CRIP2, NXF1, PHAX, DYNC1LI2, DRG2, DDX49, PLBD2, RPS25, SLC1A5, C1orf198, PODXL, ICAM1, TPM2, ANKRD13A, OXA1L, GPC1, UBE2E3, FBXO2, PCYOX1, TRAPPC4, PML, DDAH1, CRNKL1, ISG15, NDRG1, TSG101, BAG1, MT-ND1, CAP2, KCTD12, RBPMS, MSMO1, MEN1, ETHE1, DDOST, UBE2C, TUBB6, DR1, CAMK2D, KAT7, NNMT, CD55, TSR2, UBE2S, MTA1, PCK2, SNCA, MYL3, UBL5, L1CAM, MON2, VKORC1, USP28, AAGAB, EPB41L2, PLOD2, RAB5A, JMJD6, DERL1, PLSCR1, COL12A1, SLPI, GLS, SOAT1, DMAP1, UBE2E1, ERG28, MYADM, OCRL, MICOS10, ARRDC1, CSNK1A1, MDH1, ITGA6, PANK3, COL4A1, TES, NDUFA2, EMC7, APOOL, DTX3L, PARP9, COMMD2, ENO3, TMEM87A, CYB5R1, S100A6, IGF2R, CD59, LRBA, CSPG4, CTNNB1, MALT1, TPD52L1, MGLL, NT5E, MLKL, MACF1, EXOC5, GBA1, EEA1, TCF25, IST1, PPP3R1, NCS1, PTBP2, NDUFAF3, LUC7L, DBR1, AAMDC, FAR1, PAPSS2, CDH2, ACOT7, LIG3, POLR1B, THBS1, LSM7, PDLIM1, COL4A2, SCD, ATP2B1, ARHGAP17, NUCB1, MAGEA6, ASNS, CLIP1, PUS1, PALLD, NPNT, RAB11FIP1, WDR6, PRSS23, CAV1, HEXA, AKR1C3, PTS, RPS7, SEL1L, CD81, FOXP3, ATP1B3, MED30, ME2, CRYAB, PTBP3, COL7A1, NUB1, DUSP23, PAIP2, ERC1, FKBP9, GTF2F1, ATP5ME, CLIC3, NUP188, MINPP1, CFAP298, IMMT, CYFIP2, OLR1, CDC42, LSS, GID8, MRPS18A, ACTC1, TPM1, CLU, ARHGAP18, CAVIN1, IFI16, NELFCD, MPZL1
Column: 41598_2017_14453_MOESM2_ESM.xlsx-Supplementary_table_3-Unnamed_3
Caption: Supplementary Tables 1-4

Paper: PMC5663943
